Paper: PMC11696030 (part 2 of 2)
Gene lists read by software from the paper's tables and supplementary files (Rummagene). Names were converted to human gene symbols, whatever the organism studied; row order is not kept.

Column: 41598_2024_84916_MOESM7_ESM.xlsx-SKCM-Unnamed_7
Genes (1139): MPPED1, SAGE1, BPIFC, WNT7B, LIPM, C1QL4, PLIN4, CERS3, WNT11, TMEM40, BSPRY, MARCHF11, BAAT, SPRR2F, SI, C1QTNF12, EPHX1, SH3RF2, CRYGD, MAL2, SPINK7, SOX11, LIPI, PGLYRP3, TECR, EVPL, TMEM272, AMN, PLCXD3, S100A2, RAET1E, RPTN, PI15, DLX1, ESRP2, DPEP3, TINCR, FOXA3, MSLN, IL20RB, KRT34, XIRP2, PROM2, SERPINB13, DCX, S100A14, CYP21A2, SPINK1, KCNU1, GPX3, NOS1, VAT1L, TLX3, HMX1, MYOC, SULT1E1, PIGR, TPPP3, USH1G, UGT1A1, UNC13C, KRTAP19-5, HNF4G, SEMA3D, PIK3C2G, RBPMS2, STMND1, MYT1L, CHST4, KRT81, CEACAM5, KLHL35, BAIAP2L2, NYX, DMKN, OTOP2, KRTAP3-1, SSC5D, TAGLN3, DSG3, MT-ND3, CLDN4, OR2AG1, LRRC38, NTSR2, ELSPBP1, ADAD1, LCE3A, CHGA, CER1, CNTNAP5, SLURP1, MGAM2, GRIA4, SLC45A2, EPS8L1, ARSI, ARSF, ASB17, ITGB6, H2AJ, TNS4, FETUB, GBA3, CALN1, SCN3A, C6orf132, UNC5D, CLXN, RDH12, SLC5A12, ARSH, PRSS27, SCGB2A2, SLC26A7, SP5, KLK4, CLPSL1, C9orf152, KRT37, OPN4, OVOL1, PTK6, ASTN1, AGTR2, SLC7A4, HOXB9, CACNG5, KLK10, FAM153A, KLK12, ST8SIA5, ASS1, JUP, SCGB3A1, CLCA2, CTSD, FSTL4, SLFN14, KRT85, SLC25A10, KLRK1, ACTC1, KRT10, TRIM29, P2RY2, TLR10, CLEC2L, TMEM132E, KCNA2, MAGEC3, LGALS9B, TDRD15, KPRP, MT-ATP8, CLTB, GUCA1C, HS3ST6, A2ML1, HES3, IL22RA1, SPATA31C1, CLEC1A, CD69, SPRR2G, AGPAT2, HEPHL1, KRT32, TNP1, IFI27L2, SLC7A5, PDZK1IP1, SLC17A6, SLC18A3, TMEM132B, HRG, CES5A, GAGE1, CLC, LIAT1, TMEM45A, AADACL3, CPN2, MYT1, ALKAL1, CAPG, PCSK9, UBAP1L, CD177, HTR2B, HYAL4, FAM181A, ITIH5, KRT24, ALDH3B1, LIN28A, HLA-G, SLC34A2, KCTD21, CCR6, OR1E1, SLC24A2, PCDH15, MTNR1B, SHANK2, CBLN4, APOC3, MAGEA10, HTN1, CLDN19, SOAT2, TNNI3, CNTFR, HS3ST2, DUOX1, CKMT2, RGS5, IL38, PRB3, CRP, CAMK1G, NECTIN4, MASP1, C1orf87, TTC22, OLFM4, AGMO, CRABP1, VSIG10L2, ZBTB7C, S100A7, COL20A1, KNDC1, PLA2G4F, SLC46A2, PLA2G4E, SCNN1A, CST5, SOHLH1, B3GNT4, RNF222, C5orf46, TENM2, S100P, GLYATL1B, TOM1, CIDEA, S100A12, TRHDE, ATP5F1D, GABRR1, PRH2, PNPLA5, CT45A1, SLC16A6, COXFA4L2, ACSM4, PPDPF, STOML3, SLC6A11, LYPD2, ELF3, NCCRP1, HEMGN, LAMC2, GJB6, MUC5AC, DAB1, CRABP2, LCE4A, OTOL1, SERPINB5, PSMA8, SCUBE1, B3GALT1, SFTPA2, PKHD1, FOLR3, AVPI1, ITGA4, SFTPD, PRSS22, TUBB4A, CHCHD10, FOXI1, EPHX3, PSAPL1, OR51B5, LRRTM3, NLRP12, ASPG, CNBD1, CTCFL, KDF1, ST14, ZIC5, RAPGEFL1, PKP3, NCR2, CEACAM6, PTPRU, C11orf86, CRYAB, FGF19, PGC, MMP27, KRT80, LYVE1, KRT6C, EZHIP, H2AC14, GSDMA, EDN3, GLP1R, MT4, NKPD1, DLX2, OSGIN1, LY6G6C, HMGCS2, TGM1, KRT33A, STAP1, THEMIS, SCNN1B, TNMD, LIMS2, SLC8A3, IL36G, FOXQ1, CDA, ZNF750, KCNA6, CFD, HRH3, KRT9, RPH3A, MYOM3, MAB21L4, ALB, SV2C, PRR27, CLDN8, KRT16, EPGN, ANKRD20A1, PPIAP59, NEURL1, TTLL10, RNF225, PLPPR1, KRT7, KRT31, SLC25A48, MEOX2, SPANXD, SPACA3, CEND1, HES5, KRT78, RHOV, FCRL4, LYLDT1, SPRR5, KLK7, SACK1B, BRINP2, PLA2G3, FAT2, PAK6, GAST, KPLCE, MS4A15, MISP, TMEM271, SLC26A9, FCRL3, PNMA6A, KRTAP1-3, KRT6B, CACNA2D2, GDA, PSG4, TAS2R38, OR1R1, CYP2C18, S100A8, SLC2A2, SDC1, PMEL, HTRA3, SLC6A2, MFSD6L, TPCN2, SPRR2E, OTX1, KRTAP1-5, EBF3, LIFR, LIPN, EPN3, PSENEN, OTOP3, KRTAP21-2, SLC1A2, NTS, S100A9, WNK2, KLK5, PCSK1N, F13B, NECAB2, GRID2, AQP3, FEV, SUSD4, CLDN3, IRF6, REEP6, ERFE, PRSS51, LGALS7, CRCT1, LRRC15, B4GALNT2, INA, PTGES, SPRR2D, CXCL17, DYNLRB1, SPMAP2, BRINP1, TMPRSS13, CYP7B1, DNAH9, LRRTM4, FAM25A, UPK1A, TRAT1, NIPAL4, ARHGAP6, TMEM45B, KLRC3, MAS1, BAALC, COX6A2, FSTL3, KRT75, GAGE2A, UGT1A6, HS3ST4, KRT79, CXCL5, ANXA8, C8orf74, NEUROD4, AZU1, OR8G3, RNASE7, GRHL3, DSG1, LCE2A, RHBG, CTXN3, PLN, PKP1, FGFR2, PANX2, HSF5, OR7A5, POU2AF2, DNER, ERBB4, COMP, ELF5, PPP1R13L, SHH, NUDT8, C1orf210, TAC1, TGM5, SFN, CGB2, ID1, CYP24A1, PLA2G2F, MS4A8, SAA1, NAT8, SCEL, PLCZ1, PTPRQ, PRB2, KRTAP7-1, GLS, SACK1F, TSPAN10, ALDH3B2, TACSTD2, FCGR2C, NPY, POU3F1, MYOZ2, RNF17, SNCB, KLRC4, TBC1D2, BNC1, GATM, GPR15LG, C1orf116, TMEM160, IVL, ADGRF4, HMGA2, NKX1-2, PRR15L, DNASE1L2, IFI27, STATH, RHCG, BNIPL, ARG1, CREB3L1, CLCNKB, TUNAR, LCE6A, NTN1, ZNF716, LPAR4, PSORS1C2, RBP4, IL36RN, BPIFB1, AFP, SFTPB, KRTAP9-2, PHYHD1, BLID, OR4A16, KRT33B, DUOXA1, GJB2, SOX21, PAGE2B, KRT15, FOXI3, FLG, POU6F2, RABAC1, PLCB4, CAPNS2, OTOP1, MYO3A, LGALS12, MSC, LTF, PRR23B, IL37, IGF2BP1, FCRL1, TMPRSS11B, C16orf96, HSD17B1, GSTP1, CDSN, CSF3, NPY5R, IL36B, RTP3, PIP, GNA15, LCE1B, KRTAP11-1, PRB4, IL17F, XAGE5, DAZ2, SLAMF1, ZSCAN5B, ACP7, SYT8, ITGA10, KLK6, LHB, CKMT1B, AWAT2, SLC18A1, SEZ6, NMRK2, LGALS7B, FAM25C, B3GNT8, KRT82, SPATA31C2, MYL9, DSG4, GALR1, TMEM151A, TPH2, GDF3, CIROP, DIPK1C, POU2F3, CCL15, RTBDN, KLK13, FOXE1, AQP2, GPR150, SNTA1, TMPRSS4, HAPLN1, KLC3, EPHA8, STON1-GTF2A1L, SCN1A, TP53AIP1, CKB, TNFSF11, BANK1, SLC13A2, HMX2, CNMD, ARHGAP8, GCOM1, TPSAB1, FAM240A, PYDC1, LORICRIN, KRT35, VGF, DLX3, SERPINB4, PRDM9, POU3F4, KRTAP16-1, POF1B, BICDL2, GJB4, RAET1G, SPINK6, OLIG2, KRT13, KLK14, CYP4B1, SOX1, GIMAP5, MYH7, CEBPA, TENM1, KLK11, CNTNAP3C, KRT20, CNGB1, FAM3D, EDN2, EFHD1, TFF3, NICOL1, MS4A1, CCDC33, RBBP8NL, CST6, SLC38A8, STARD10, IL20RA, CASP14, SPRR1A, PRSS8, KRTAP9-4, KRTAP3-2, LRRC17, SDR9C7, CLDN11, VSNL1, SHISA3, ODAM, LAD1, AGR2, CYSRT1, CIMIP1, SSX3, ANKRD30BL, GJB3, UNC93A, ASIP, SPINT2, ALDH3A1, CD164L2, ANO4, BBOX1, GSDMC, MFSD12, CLIC3, LHFPL4, TBX20, HSPB3, KCNIP3, SEZ6L, PCP4L1, PARP15, LCE2C, SPRR1B, CSTA, OR7C1, TYRP1, ERVV-2, FIBCD1, LRRC14B, PRODH, SYT5, IL20, FGL2, SERPINB7, KLHDC7A, TH, KRT83, XAGE2, CDH16, TSPYL6, KCNT2, COX6B2, GJB5, CA1, DNAH5, FCRL2, FADS6, UGT3A2, TREX2, BPIFA1, SSTR4, DMRTA1, CACNG7, IGFL2, DEFB4A, EPHB6, NLRP10, CHADL, HCAR2, ATP13A4, LCE1D, RAB25, NEU2, OR5J2, APELA, CHIT1, KLK8, GBP7, CBLC, CERKL, SPRR2A, OR51B4, SPDYC, COL17A1, PADI1, SCN2B, HSD17B14, SERPINA6, SPINT1, PRSS3, EPS8L2, KRT19, GPR78, PLPPR5, ZNF185, SLURP2, CHRDL1, BTLA, CFAP251, KRT77, MMP7, KRTAP1-1, UGT1A7, KRT17, SCGB1D2, AAMDC, SLC15A1, CXCL14, CYP4F22, CASP12, DSC2, AHNAK2, TRPV6, CYP11B1, PLEKHG4B, PPP1R1C, ARHGEF4, BSND, PAX1, ASPRV1, TMEM125, TCEAL5, LDLRAD1, TMEM156, GPX2, EHF, PF4, SMR3B, VSIG10L, ANKRD35, SERPINB3, ASCL4, THRSP, ABCD1, SLC5A1, DCAF5, KRT5, MAMDC2, CYP4F2, PLEKHG6, HTN3, TRIM51G, PI3, SPINK5, KRT1, ALOX15B, PTN, DLGAP3, HES2, AKR1B10, DGKI, DSP, EREG, PNMA6E, TAFA4, TWIST2, MAEL, AP1M2, SPIC, GALK1, GPR87, PNPLA1, RIIAD1, RELN, PGLYRP2, SEMA3A, KRT28, ZNF80, BCL2L10, GPR174, KRT71, AQP5, SPRR2B, NEUROD1, DEFB1, OTOR, CWH43, IRX4, OSTN, SPTSSB, KY, KRT74, PLA2G4D, TUBAL3, HCFC1R1, AKR1B15, UCN3, FA2H, GREB1L, DEFB126, S100A11, MUSK, PRRG2, GABRA5, PTH1R, SCNN1G, FOXN1, LYZL1, CA6, WFDC1, ODAD2, LCE1A, INSYN1, OR9G1, LIPK, EPPK1, MAL, MRPL41, KRT14, CALML5, SGO2, TMEM184A, RAET1L, NMUR2, HSD3B2, CR1, WNT7A, SCGB3A2, TPSB2, COL1A1, KRT25, CDH18, APCDD1, CARD18, SLCO1B1, PERP, RAMP1, ADRB1, IGFBP3, TBC1D4, SACK1E, OLFM1, AADACL2, ALOX12B, AMER2, ABCG4, GKN2, SFTA2, DGKB, DSC1, GNAT3, SLC27A3, LCE3E, THPO, AGR3, CNTN6, CHRDL2, GPR12, CRYBG2, CXCR1, HRNR, SBSN, RHOD, CYP4F8, RGS13, CYP4F12, LRTM2, TPBGL, GMPR, TP63, PRR9, CALML3, SERPINB12, CCN5, CYP4F3, TMEFF2, NPW, DSC3, SNAP91, C2CD4C, OLFM2, HES6, KRTAP5-11, KRTDAP, CCL18, TMPRSS11D, ENTPD2, OR2T10, EFNA3, COMTD1, EMP3, MMP10, LYPD3, SLC39A2, KCNAB2, TLX1, HCAR3, S100A7A, NECTIN1, ENDOU, KCNJ18, JPH3, MMP28, KLRC4-KLRK1, F2RL2, FGFBP1, TSBP1, LCE2B, SOX15, MAB21L3, SLPI, SYNPR, TRARG1, SFTPA1, CTNND2, DCAF8L1, ZFY, CCK, GRB7, OVOL2, OCA2, ELMOD1, CDH3, PASD1, LPL, KLHL14, KCNK7, GAD2, FLG2, SOWAHB, LCE1F, LRATD1, SERPINA12, IGFL1, CDH22, KCNH2, PLAAT5, CATSPERD, PRSS2, PGLYRP4, C5orf58, FERMT1, SST, PDX1, PPL, GAS2L2, PAK3, ACER1, FRG2, SLC6A14, KRT23, RETN, NDUFS8, WFDC12, FAM216B, LCE1E, WFDC5, ATP13A5, SEMG2, WNT4, PNLDC1, SULT2B1, GRHL2, DEGS2, MGAT5B, CRB3, CSMD3, IGFL3, SACK1C, WNT3A, TXK, C6orf15, SPRR4, SLC5A8, GAL3ST1, HSPB1, GRP, FUT3, HAL, RNF223, ABCA12, CCDC185, PAEP, ST6GALNAC1, SERPINA4, PPP2R2C, SLC1A6, ITGB4, NTF4, CLEC4F, IL2, LCE5A, KRT2, GPX6, ADAM11, GSTA3, TMEM132D, C1QTNF3, RFX8, PROKR2, PSG7, ANGPT1, CACNG6, MUCL1, CDHR1, SLC38A11, GPRIN2, LGALS1, REG1A, GPR143, HACL2, FNDC10, FAT3, BEST2, RTN4R, CLDN17, CLEC2A, SSX4B, IL1RAPL2, ATP1A3, LCE3D, GHR, SACK1A, KLRG2, ALG8, CLEC20A, OR56B2, LY6D, NKX6-3, VGLL1, KRT6A, BEND4, CYP17A1, GGT6, MT-ND1, FRG2B, MMP3, SLC1A4, PRR20G, EYA1, CRIP3, CKMT1A, ELFN2, GCG, SIX6, UGT3A1, BARX2, CD207, LIN28B, LCE1C, ANXA8L1, SCGB2A1, CAMSAP3, CES1, COL4A3, ATP12A, FAM110C, DCD, SH3PXD2B, PAGE4, SFTPC, KRTAP19-1, RASSF10, ALOXE3, LCE2D, SDR16C5, SLC8A2, CNFN, RGS7, CHP2, LRIT2, UMOD, FGFR3, CHST13, CRB1, PLG, LHFPL7, PITX1
